Paper: PMC6377588
Gene lists read by software from the paper's tables and supplementary files (Rummagene). Names were converted to human gene symbols, whatever the organism studied; row order is not kept.

Column: v1.xml-TABLE_1-Gene; v1.xml-TABLE_2-Gene
Genes (7): MTNR1B, IRS2, SLC30A8, CDKAL1, IGF2BP2, TCF7L2, HNF1A
